Paper: PMC2566604
Gene lists read by software from the paper's tables and supplementary files (Rummagene). Names were converted to human gene symbols, whatever the organism studied; row order is not kept.

Column: pone.0003406.s009.xls-conserved_network-Gene_Symbol
Caption: pairs that are functionally coupled over those with loose functional association in the networks. **Table S4**  Genes and transcription factors on the hESC, mESC, and hESC-mESC conserved co-expression networks, along with their expression patterns in ESCs and network connectivity (listed from the highest to lowest).(1.43 MB XLS)  Click here for additional data file
Genes (1963): CCT8, STK39, GNA13, RBBP4, TST, COL16A1, P4HA2, BCAT2, SNRPC, CCT5, LCK, AIFM1, SFN, PRDX6, TCP1, ZMYM1, COPB1, GPRC5C, COL4A5, TWF1, CAPRIN2, ATP5MC1, EIF4EBP2, GPM6B, COX7A2L, PELP1, ZWINT, MTMR4, NOC4L, ECD, ALDH9A1, CYB5R3, FLNB, HBZ, MYG1, TOLLIP, S100A13, SERPINF1, POLG, TUBA4A, GORASP2, IMP3, RAB11A, ACAA2, CDCP1, ZNF638, BOP1, SERINC3, VWA5A, FKBP9, GATA3, MCM2, METTL1, PHB1, SNRPA1, ATP6V0E1, ID3, RNF103, GTF2H3, GTF2F1, PDCD2, GALNT2, DHX15, SEC11A, DHX9, CENPT, GSR, CCND2, TPM2, NCSTN, MAP4K5, TEX261, EPHB3, DHX30, MFAP4, CXADR, MYC, APOB, GAS1, PRMT1, CDC45, TAPBP, GADD45B, WDR4, FLNC, ETV5, SAE1, HDAC1, HSP90AB1, ACOT7, ZNF281, MAT2B, FASTKD2, PUS1, B3GAT3, SHCBP1, CBFA2T2, KIF2A, NIF3L1, NASP, PCID2, ACTR6, CCT4, PSMD11, RDX, THRA, FBLN2, TDP2, TCF21, PFKP, MAB21L2, MRPS2, SCAMP4, CSE1L, SART3, CYB5R1, RECK, KAT7, DEGS1, GAL3ST1, MCM3AP, DPM1, HK1, RRAGC, PCSK1N, EFNB2, PLIN2, PWP2, TACC3, LGMN, TUT1, SEC23B, AMZ2, AHCYL1, VPS35, HDAC5, IL13RA1, MCL1, PRPF3, ARPC5, CKAP2, SPRY1, COX7C, RBM8A, GRWD1, POMGNT1, TMX1, MTF2, ARHGEF5, KLF4, USP9X, TRIO, AARSD1, SNX6, ARHGAP10, SH3BGRL3, EIF3M, PDXK, SMG5, RPE, ASPSCR1, MRPL39, GPS1, EXOSC7, YPEL5, COX5A, DCAF13, RNPEPL1, ARFGAP3, GGCX, NUP88, HSPA9, DDIT3, NUP153, MED8, COL1A2, PRKAR1A, NQO2, BSG, SLC25A15, AATF, PGRMC2, MTOR, PSME3, HOOK2, SEC23A, CUL7, JAK1, CHST15, UTF1, ERCC1, PDK3, FUS, NXF1, AHSA1, MAPRE3, TMEM160, HAT1, NDRG2, CCNT2, RBM12, IER2, MRPL12, IFRD2, CCT3, ZNF706, NDEL1, PROM1, EGLN3, CSTF1, GHR, TUBA1B, ARF1, ENO1, PSMA5, ITPA, FOXC1, MCM3, MPDU1, TSLIG3A, HMGA2, RPS6KA1, PPIC, CHGA, HMGXB4, SPARC, NUCB1, RNF114, TRAFD1, PSMC6, GTSE1, TK1, PSMB3, TCOF1, PSMA1, GSPT1, PPIB, HLA-A, PPRC1, HMCES, MRPL16, COPS3, PLAT, XAB2, EIF4A1, RRP9, EHD1, FUT8, SCARB1, COL5A2, TMBIM1, FOXA2, NGLY1, FNDC3A, ACD, PAGR1, ZPR1, TAC3, MLLT3, SIRT1, L2HGDH, GADD45A, ABHD5, ANXA5, ADSL, PRNP, SUGP1, PITX2, HLA-E, PNO1, SRSF3, MXD4, TCEAL9, CTPS1, RRS1, RPL7A, CHIC2, PRIM1, EFHD2, ARL8B, NOC3L, LRP10, CRIPTO, SAP30BP, LTA4H, LXN, MRPL34, BRD8, QTRT1, RASA3, DPH5, CTSA, NOP14, UTP20, CAD, BCL3, MYO19, EFNB3, DIMT1, FGB, SRRT, TCN2, MTHFD2, YTHDF1, LOXL2, LGALSL, ST6GAL1, TRA2B, CSNK1E, PELO, THYN1, APOE, IGF2R, ITGB5, MCM4, HNRNPM, BMS1, ING2, ATP5F1B, CCN1, AURKA, GCLC, PABPC1, NCAM1, PKP4, SERPINH1, PPP5C, PAXIP1, STARD3, POLE2, TGFB2, MDH2, POLR3K, KRI1, GPN1, FGA, PPP4R3A, TNFRSF12A, EDEM1, CYBA, MRPL57, ANGPTL2, FOSL2, ITPKB, PHC1, PSMD1, UBXN4, THOC1, RYK, MRPS34, EXOSC2, RBM14, PSMD4, EIF3E, RNF130, RNF19A, CALU, MTM1, GALNT11, EMC7, HBEGF, GIT2, ORC6, CDT1, RTN3, VAMP5, POLR2I, NLE1, WDR13, FARSA, ETFDH, DDX10, CNOT1, ITM2A, MTMR9, ADAMTS1, HSPA1A, CD151, MYL9, CD248, SS18L2, MACROH2A1, KIF18A, BCR, ALDH7A1, FAM8A1, YAP1, PRAF2, HOXB2, MSH2, FOXA1, SMC2, PHLDA2, CRMP1, GADD45GIP1, YTHDF2, BANF1, CTNND2, EXTL3, MAGED1, APLP1, ATP5PF, DNTTIP2, KDM4C, IFRD1, ZNF423, COL6A2, SF3A1, DAB2, RNH1, MYCN, COL6A3, INTS5, BCCIP, NIPSNAP1, UBE2H, RESF1, PRPSAP1, GPI, CRIP1, RNF167, RBP4, INPP5A, LAMB1, TSPO, POLRMT, S100A11, APOA2, FURIN, FJX1, VTN, PWP1, MSH6, TULP4, GDF3, SOD3, NPC2, PDGFC, EMC8, RRP15, MRAS, TNFAIP1, MYLK, POU2F1, CD2AP, ATP5PO, PPAN, ARHGAP1, STRAP, COL5A1, ADGRA2, ORC2, DPP4, FRZB, WDR46, SRSF2, HACD1, EIF2S1, VARS1, ISCA1, DNAJA3, APEH, PTMS, RAB6C, MXI1, LIN28A, PSMB10, MRPS18C, DGKA, FANCL, NMT1, TINF2, PSRC1, RBP1, GAR1, ANXA11, BTG2, NDUFS6, TPBG, XPOT, CTDP1, ACADVL, H2AJ, GSN, PHB2, CDV3, B2M, WDHD1, HAUS4, PCOLCE2, TTC1, ETV4, IRS1, NUP160, LGALS3, MSX2, DDX49, FMOD, LYZ, ADA, PPIA, MYBBP1A, BTG3, LAMP1, MCM7, LSM4, CCNC, MATR3, AIMP2, DDHD2, DECR1, SLC25A51, NUCB2, P4HB, CREB3L1, SEMA4D, MRPL22, TCEA1, IGF2BP2, UBAC1, ACAT1, EEF1E1, COL1A1, CERS2, CRTC3, SF3A3, GLIPR1, BHLHE40, KDM1A, EIF2B5, PA2G4, TDRD7, SSB, STMN1, XPO4, DDX41, PELI1, NOL7, EFS, SERPINB6, BPHL, PGK1, PSMD2, AIMP1, RNF138, SLC25A10, UXT, GSPT2, TSPAN3, MRPL42, ATP1B1, HSPA4, CAPRIN1, SSBP2, SDF4, DNTTIP1, ERGIC3, RUVBL1, FBXO3, SF3B1, ACLY, LTBR, OS9, BCLAF1, COL6A1, KPNA3, PSMC4, F2R, MYL7, NUDT21, RBM25, TFAM, AURKB, RPS6KA2, CNIH1, LSM7, SLC35F5, HEY1, ULK2, EIF3L, RCC1, TMEM51, MRPL46, PHC2, CST3, MAP1S, LOX, DKK1, CADM1, COX5B, DNA2, BAMBI, DPP3, ILK, TAX1BP3, KRT8, PASK, CDC42EP1, DIAPH1, ADAM10, WWC2, IMP4, GPX3, ARPC2, PLK4, PDAP1, B4GALT1, POLE3, TARS1, MYO10, BGN, TGFBI, PLIN3, RPP25, FBXW4, NDUFA3, CHAC1, HBS1L, NEFH, CREG1, GMNN, ERBB2, CAPNS1, SS18, ELOB, PCNA, ARPC4, RHOC, RANBP2, ZYX, CHMP5, ATOX1, DCN, NCOA6, HSPA4L, AHNAK, MTHFD1, TOMM22, ADH5, PLK1, PSMB5, FASTKD1, SYNCRIP, TAF12, DYNC1I2, SRSF7, CRLF3, MFGE8, TOMM20, PUS7, GCSH, CTBS, TCF15, ZNHIT1, EPHA2, TMED7, MRPS31, PDCD4, RPA1, TAF1C, RND2, RPS13, PFN2, HBG1, NAGK, HMGB1, SRRM1, EHD4, SNRPB, PSMD7, URI1, CTSC, NSF, MRPS18B, PSMA6, CHERP, STAG2, GET3, PIGC, TMEM43, MRPL20, DTYMK, GATAD2A, CCNH, SLC29A1, PRMT2, ME1, MELK, GUCY1B1, MFHAS1, VOPP1, PLSCR3, ST7, OCLN, PRKACB, FUBP1, PLPP2, TGM2, INA, PTRH2, FN1, MTRR, HERPUD1, VCAM1, TMED10, COPS5, LRRC41, PEX2, BUB3, AP1S1, EXOSC5, HSPE1, PLA2G4A, JUND, GOLGA3, PHTF2, TSC22D3, PLK2, ABCE1, ABCA3, SERPINA1, NAA10, SLC39A6, SKAP2, RAF1, CRIM1, CTSH, OPN3, RRAS2, NARF, NAGA, AQR, FASTKD4, ZNRD2, MCFD2, PABPN1, HMMR, HDLBP, DDT, IL10RB, PPP2R3C, UTP3, IRF1, PSMD6, LAS1L, PGM1, RPAP3, SORBS3, AAAS, EHMT2, RGS3, NOAZFP, PRMT5, DOK4, DARS1, CEBPZ, KLHDC3, POLR2D, APBB1, XPO7, RPP14, DDR1, CENPA, THOC6, CIAO1, IDH3A, MKRN1, MYCL, MFAP5, RAP1A, SHMT2, CYP26A1, NUFIP1, SESN1, TPRA1, IRF9, GNL2, PSENEN, LUC7L3, SMN1, GPN3, KCNK5, TALDO1, TTI2, UBR7, AKT1, TMEM45A, BPNT2, GTF2H2, CKS1B, CA4, TTK, NRIP1, PGD, WDR74, USP7, TMEM161A, IFNGR1, ELP1, UBE2G1, ORC5, EIF1B, SEPHS2, ITGA5, MTREX, ZWILCH, CPSF4, ANGPTL4, TIPIN, STAT5B, PPP1R11, TMED9, PTCD1, PARP1, H2AZ1, NUP62, HPRT1, SHMT1, METAP2, DLK1, NAE1, NDUFV2, EIF3K, PPFIBP2, SDAD1, GUK1, BUB1B, STK38, SLC16A3, RCN3, CTBP2, LRPPRC, WBP2, POLD3, CBX1, TCL1A, PRPF6, MMP2, TCF7L2, TPM1, DNAJC7, VPS37B, RPP40, MYO1B, RPRD1A, HMGCL, CCN2, UBQLN2, GTF2H1, POP5, NIP7, PIGP, PSMG1, ASRGL1, TOP2A, SSR2, APOM, CITED2, SMC3, RAP2C, ZNF207, RPRM, MAP1LC3B, GYG1, DPH2, CCT7, PAM, G6PC3, MAGED2, IPO4, PDGFRB, GART, SPINT2, RNGTT, LRRC40, ADAM9, PHF10, FBLN1, ALCAM, TGIF1, CDKN1C, ACBD3, EFEMP2, UTP25, SMPDL3B, EIF4A3, ADSS2, CDK7, TLE4, PSMB6, MRPL35, VAC14, RBMS2, NCAPD2, RABIF, HIKESHI, ARHGDIB, GSTM3, ASF1A, C5orf22, XPO1, PDCD10, AK2, PPT1, ARFGEF1, ELOA, DSTN, CLN6, MICU1, PRMT3, ARF3, SELENOP, LAPTM4B, GLI1, PSMD3, KIF1C, CDH6, CDS2, EIF4A2, TNNT1, AKAP1, PDZRN3, FAM76A, CEBPB, ABHD14A, NUP155, UGP2, PJA2, PARG, LARGE1, ESF1, PSAP, LAPTM4A, ECE1, PTCD3, CBFB, NDUFAB1, MPC2, PPP1R7, PSMA2, MERTK, TMED3, GTF2F2, MED7, NUCLEOLIN, CCNB1IP1, LGALS8, UBAP2, CLDND1, DNAJB9, SCARB2, MRPL13, SNRNP70, NUDT11, TSPAN14, PRKCD, MYH6, DNAAF5, MORC4, HSP90AA1, THOP1, TNPO3, BMI1, BCAT1, RTCB, ACKR3, MINDY3, ACTN4, KIF11, UTP18, SARAF, NOSIP, HSPA14, OAZ2, ELOVL1, CHPF, POFUT2, TOMM7, RBM28, PLOD2, NOL12, RBPJ, FTSJ1, FABP5, DDX27, PSMA7, GRN, ZFHX4, SH3GLB1, EIF1AX, SRSF10, NOL11, PSEN1, NAMPT, SIL1, CKAP4, SUMO1, PALM, U2SURP, TBC1D15, LIAS, SYPL1, TIMELESS, HSPH1, RASIP1, ILF3, ACP6, SORBS1, COPA, MASP1, AFP, CNN2, SAT1, CRIP2, GNAS, PLXNB2, NUDT1, CNPPD1, SLC25A20, TUFT1, SENP3, ABCF2, DHRS7, TES, TMPO, RCHY1, MAT2A, APOC2, DNMT1, POLR3E, TF, DDX3X, UBE2C, SNX3, DENR, MAPK3, SPDL1, ENTPD4, EIF2S3, SPP1, PDGFRA, G3BP1, CCND3, ETF1, TTC3, BCAR3, B3GALNT1, SMARCE1, G3BP2, TIMP1, ALDH2, BCAS2, FOXF1, PFN1, SNX2, NCBP1, COX4I1, MFAP2, CA14, USP3, UNG, SNRPE, ZFP36, IMMT, FNBP4, NSMCE4A, CCNI, ZNF148, ERBIN, BACE1, DKK3, RIOK2, UFC1, LSR, TUFM, SAMM50, BYSL, ZCCHC8, RPA3, MCM5, BTG1, SPINK1, COA7, NDC1, ARHGEF12, UBE2S, USP1, ZFAND3, UBL3, PLOD1, MSH3, ZMYND8, ACTA2, FLOT1, UBE2A, TFPI, SIDT2, TWF2, SMPD1, RPA2, NFKBIB, GLDC, KRT7, KATNBL1, HMBS, SMARCB1, LRP1, STIP1, PTP4A1, HNRNPC, CDC123, CDIP1, FKBP4, IFITM3, IER5, COL4A1, PHLDA3, GOT1, CRYAB, TRIP13, MAPKBP1, NOP16, PFDN6, NDUFB4, MYL3, EVC, PSMC3, MOAP1, DNAJC8, MBD2, TMEM9B, HSPA8, RRAS, EMILIN1, FGFR1, PIP4K2C, ASAH1, TSC22D4, COX17, RHBDF1, SFPQ, MAPKAPK5, CDK16, EIF3G, ELOC, SERINC1, USP47, ID4, GATA6, PPP1CC, HSD17B2, DDX54, SART1, TKT, VMP1, SPON1, NUP210, ARGLU1, CD47, MTIF2, UBE2V2, SRM, AKAP8, BSDC1, MRPS22, JUN, TXNDC5, PPM1B, CCT6A, MAGOH, SLIT3, DUT, F11R, MBD3, RFC4, CARHSP1, GBF1, PFKM, EMP3, ANXA4, ACOT13, NVL, CISD1, PPAT, TNFRSF1A, CHCHD3, SPRY4, HACD3, HAUS6, BAX, ELAVL1, LAP3, EFNB1, MAP2K6, HEATR1, CCNB2, WDR55, RASL11B, DDX24, PLD3, TAGLN2, TUSC3, GNG12, KLF6, PPM1G, PTPN2, ACAD8, NELFE, FKBP5, LPIN1, SMPD4, ASF1B, GTF3C2, DRG1, TERF1, GGNBP2, MYDGF, TMEM109, PSAT1, PYGL, ABLIM1, SLC25A13, HSPB7, SQSTM1, NDC80, LMNA, CDH2, PSMB2, CSRP1, EIF3B, SLIT2, ATP5PB, CORO1B, CLU, TOMM70, CCDC9, NREP, ITGB1, PARVA, GPX1, NSUN5, INCENP, SUPV3L1, PATZ1, PIAS1, MRPL19, TBL3, UPF3B, DCPS, SEC61B, SULT4A1, TMUB2, SNRPD3, SSBP1, ZFHX3, WDR12, F2, MAD2L1, EIF5A, SMNDC1, SNU13, SLC22A5, POLR1C, TSKU, LCP1, MTCH2, B3GNT2, FGG, TMEM106C, DSP, RASSF1, RBM19, CLP1, VKORC1, IGF2, CARS1, EXT1, UBR5, FBN2, IPO5, APEX1, PRSS8, ALB, RAD51, MYBL2, PAQR4, HNRNPA2B1, MRPS17, LOXL1, NUP107, HMG20A, ILF2, TMEM123, NR2F2, SMYD5, PRIM2, DDX18, MRE11, SDC4, RRM2, SEC24D, TXNIP, DCTPP1, SLC2A3, HMGA1, IMPA2, TSR2, TMED2, INSIG2, MLH1, NOCT, CPT2, IMPDH2, AKAP12, PPP3CA, AEN, DNAJB1, FAM216A, RARB, MEIS2, ZC3H14, RHOG, CYC1, GOLGA2, MBNL1, SET, YBX3, POLD1, SNRNP25, KDELR2, DRAM1, CHEK1, DDX39A, TBL1X, PSMD12, LEFTY1, ZBTB44, TP53, RACGAP1, G0S2, SEC22B, DNAJC11, DR1, CLIC1, NUP37, ATP5F1A, CDYL, KRT19, SLC39A8, NDUFB6, PSPH, CDC37L1, GABARAP, SLC25A5, ADCY6, PDCD5, DAZAP2, PIP5K1C, TRA2A, EIF4E, MRPS15, GTPBP3, EXOSC10, PTMA, TARDBP, LRCH4, VBP1, DESI2, AZIN1, CSTF2, ZIC1, CAPN6, AURKAIP1, PIAS2, BAG4, BRCA1, PRPS1, RCN1, TRIM24, UCHL5, CENPQ, ARL4C, RNF34, FBXO2, GNG5, TLN1, IDH3G, DAXX, HPX, CLDN6, IRF6, DDX56, FLVCR2, MRPL58, EFNA1, FADS3, P3H4, CNOT9, PHLPP1, LIG1, SOX11, SGK1, NAA15, TAF9, NUDC, TCERG1, RAN, CLPP, MRPS7, RND3, MYH9, EHD2, STMN2, DDX21, PMM1, NGDN, ACADM, PPA1, CDC20, FSTL1, LILRB1, GTPBP4, VRK1, LACTB2, MGAT1, MAPKAPK2, MRPL2, CTSD, ETS2, SIGMAR1, PES1, TAF1D, TOP3B, GAS6, HSPB8, IGFBP4, SLC7A7, AASS, ACTN3, RNASE4, LIPA, BRAP, UBA2, CDK11B, AARS1, MPHOSPH10, TRH, LRPAP1, SRPRB, MRPS30, PBXIP1, LSM3, MMP14, REXO2, INTS7, SINHCAF, FPGS, PSME4, RFC3, ACTC1, PCCB, PPIH, PDHA1, ITM2B, OBSL1, AHCY, DDX1, DDX46, F3, DUSP3, EMC3, LARP1, ST13, RNMT, POU5F1, IFI30, YIPF2, KIF20A, YME1L1, MRPS35, SF3B5, ANXA2, CIAPIN1, ZEB2, AK1, SH3BGRL, EIF4EBP1, WDR77, TNNT2, ZC3H15, COL4A2, TARBP2, PPP1R3C, RAC3, PAPOLA, H2BC12, C1QBP, TPM4, HNRNPL, LUM, ODF2, H2AX, COL2A1, TNC, GDI1, FGFR4, RNF44, TIMP3, TMBIM4, DHX8, GFPT2, FMO1, POLA2, CLDN7, RAB23, OSTF1, DNMT3B, DDC, ATP5MG, ACTL6A, PAICS, HNRNPF, PTTG1IP, USP10, HEXB, BMP1, POLD2, RETREG1, SNIP1, RNF14, DHX16, RABAC1, DYNLT3, NOP56, PITX1, ACTR1B, ORC1, INTS12, CANT1, GABPA, CLNS1A, ARID1A, LSG1, ZNF451, EXOSC8, MFSD1, RIOX1, RFC2, RAB2A, U2AF1, SDCBP, ATP6V1G1, CDKN1A, PPIG, KAT6B, DNAJA2, SNX5, MRPS12, INTS13, EPCAM, NME2, DLGAP5, PSMC5, PRPSAP2, RARG, CNBP, CTSB, ST3GAL5, BAG3, GRB14, BIRC5, PAK1IP1, PRKDC, SLC25A28, EPB41L3, CCNA2, TGM1, CHEK2, RFC1, METAP1, ADRM1, PRPF31, NARS1, GPC3, RBMX, LSM2, NUP85, GBA1, SNRPD1, KLF5, PTOV1, NME1, QSER1, RUSF1, MRPL3, PNPLA6, APRT, ATP6AP1, ORC3, GDE1, IARS1, XRCC5, SMARCD1, MRPS26, SNRPD2, TRIM28, COPZ2, KRT18, MBOAT7, KIF22, EIF3D, EVL, SNRPG, DNAJB2, NDUFAF4, METTL8, LMBRD1, MAN1A1, PDSS1, CETN3, API5, ISYNA1, NFYB, GRB7, CTDSP1, TRMT1, GRPEL1, SDF2, RAD54L, POMP, FAF1, POLR1E, RAD51AP1, IL1R1, HBA2, TESK1, TSPAN13, TAF5L, UGDH, CHAF1B, TARS2, AUTS2, INTS8, LBH, GNG11, P3H1, PCDH1, LAMB2, NUP54, ITPK1, BRIX1, ENTR1, CHORDC1, MSRB2, MRPL11, SLTM, ARMCX3, DDAH2, PSMC2, STX5, PIK3R4, EIF3A, UTP6, PRKCSH, PYCARD, KDELR1, NOP10, SAP30, RAP1GDS1, MPHOSPH6, CHD1L, CRABP2, NMD3, C21orf91, DAZAP1, RANGAP1, CYB5B, HCFC1R1, RPAP1, GP1BB, PRPF8, YBX1, MKLN1, NCAPH, SALL1, COPB2, SMU1, ANXA1, BUB1, PODXL, ZNF334, ECSIT, DMD, ELAC2, UBE2K, CAAP1, CLDN4, STOML2, SCAF8, IER3, ENOPH1, ARMC6, TPST1, AKR1A1, DAP, THUMPD1, S100A10, SGCE, PSMD14, ANAPC15, IGFBP3, CBR3, JADE1, ZCCHC10, SPINT1, PSME1, MCM10, CYCS, PIPOX, CCDC86, TNNC2, METTL13, NAP1L1, DBF4, CD164, TPX2, YES1, CASC3, CDCA3, PMP22, CDC34, PTBP1, RANBP1, PRKX, LETMD1, HARS1, ICE1, CACFD1, COXFA4, ARID3A, TBCE, MAP4K1, NFIL3, C5orf15, HS3ST1, MTERF3, RMND5B, APPL2, HAND1, ZFP36L2, FEN1, TAF1B, ANXA3, SAFB2, TPI1, CRADD, PLEKHO1, ZNHIT3, JARID2, RPL8, NCAPG2, COL3A1, ISLR, DEK, SMARCA5, CAPN2, AXL, REEP5, TRAP1, NFX1, GINS4, KLHL22, TOPORS, UBE2N, TTC27, TRIM44, ATP5MF, AMFR, MRPS28, HOPX, FZD1, EPRS1, HS6ST1, MCM6, CCT2, TTR, MRPS16, NLK, PLOD3, KPNA2, COL11A1, EPS8L2, GNPDA1, ERBB3, PFDN2, ANKH, RIDA, NUP133, DHFR, ZNF239, CTH, MRPL4, PEA15, RAB11FIP5, NUP93, CLTB, TGFBR3, ABCF1, FKBP3, SLCO2A1, FZD2, KARS1, TFAP2C, NUSAP1, WDR43, TIMM10, TGFB1I1, MRTO4, PLPP3, LAMP2, FST, RRN3, TIMM23, ERP29, LAMC1, MMP15, TM9SF1, SRP19, SOD2, ARF5, EBNA1BP2, MYCBP, UCHL1, USP39, RIOX2, KDELR3, GNB2, WBP11, PRUNE1, MTO1, PLSCR1, RUVBL2, LSM5, DSC2, QDPR, FASN, IDH2, HLTF, NHP2, RAB22A, RELA, BAG2, SUPT16H, PRSS23, SNURF, MRM3, GABARAPL1, RIPOR1, ERH, ANAPC1, SERBP1, WLS, TM9SF3, PSMA3, YIF1A, MRPL18, MAK16, LDLRAP1, FIG4, VIM, HEBP1, STX7, TRIOBP, FTSJ3, PAPSS1, PRDX1, LPIN2, PARP2, GGCT, KIF2C, FZD5, RAD17, TMPRSS2, PTN, TNFAIP8, SMC4, PTK7, SCHIP1, SLIRP, RCL1, TEX264, PECR, FHL1, YARS1, SF3B3, PCYOX1, MOB4, ID2, IGF2BP3, FASTKD5, SPON2, RPF1, POP7, MTX1, FBXO22, CENPM, MDK, ADGRG1, MTARC2, YAF2, COIL, PKIG, SLC1A5, POLR2F, PUM3, QRICH1, BLM, SLC2A1, SLC4A2, CDK5RAP1, BMPR1A, CREB3, KLHDC4, CD93, WRAP53, NDRG1, ATAD3A, AGGF1, TEX2, FHL2, GNL3, JUP, CPT1B, PRPF19, APOA1, TPP1, BMP5, BTF3, EXO1, PSIP1, PDIA5, ITM2C, ATP11B, PSMG2, PSMA4, TEFM, PFDN5, VAMP3, RNF10, ZIC3, SOX17, SNRPA, DDX50, FAM89B, ACIN1, MEST, GLO1, IDE, LMNB1, TDP1, AUH, P4HA1, LGALS3BP

Column: pone.0003406.s009.xls-TFs_on_conserved_network_TF-Gene_Symbol
Genes (90): JUND, ETS2, TAF5L, ETV5, RBPJ, RELA, GABPA, MYC, JUN, HEY1, CBFB, TP53, NFX1, UBE2K, NFIL3, GATAD2A, FOXC1, BRD8, HDAC1, ZFHX4, MYCL, MSRB2, CNBP, NOCT, CITED2, POU2F1, NFYB, HMG20A, TGIF1, CERS2, CEBPB, DDIT3, MSX2, GTF2H2, NME2, STAT5B, GTF2H3, CBFA2T2, KLF4, TSC22D4, BHLHE40, KAT7, SALL1, HMGA1, YBX1, POU5F1, FOSL2, ENO1, TFAP2C, TARDBP, FOXA2, ZNF207, ZFP36L2, HOPX, PITX1, ARID3A, CREB3L1, KLF5, ETV4, TCF7L2, TFAM, MYCN, FUBP1, BTG2, YBX3, PITX2, IRF9, THRA, MEIS2, AATF, ZIC1, TULP4, RARG, TRIM28, IRF6, IRF1, CREB3, HOXB2, FOXF1, TAF1B, PA2G4, TCF15, TSC22D3, FOXA1, GATA3, MYBL2, RARB, HAND1, NR2F2, ZEB2
